Gene lists read by software from the paper's tables and supplementary files (Rummagene). Names were converted to human gene symbols, whatever the organism studied; row order is not kept.

Genes (6): SLA RTCA SRL REN LTA PCSK7
Column: DataSheet_1.docx-3-Traits

Paper: PMC11294163
